Paper: PMC8905236
Source: Rummagene, which extracts columns of genes from supplementary tables. Genes are given as human symbols even where the study used another organism, and not in the table's order.

Column: mmc2.xlsx-Table_S3-Table_S3_Differentially_regulated_genes_in_FTO_high_vs_low_group_in_TCGA_GBM_dataset
Caption: Tables S1–S11
Genes (427): RNFT2 ENTREP1 DGKB CA11 GPRASP1 TM4SF1 NLGN1 SFTPA2 ANKRD11 ARPC1B WASF3 CYFIP2 KRT19 PMAIP1 CELSR2 VAMP8 SLC12A5 DAAM2 PTN RASSF2 NLGN4X IER3 PKIA SST CORO2B CXCL10 DDX25 CAMTA1 ANXA4 ATP1B2 ICAM3 CDK1 NES DSG2 TRIM9 FYN CAPG EPCAM OLIG2 ISG20 EFHD1 CD44 MAP2 RIT2 GABRA1 TES CXCL13 ADGRL3 BCAN ZEB1 FKBP11 NDRG2 FAM171A1 SNAP25 CHN1 PYCARD SERPINE1 CAMK2B KCNJ16 ADGRB2 GCH1 SCG5 ZCCHC24 SHC3 CCL18 ELAVL4 RASL10A MBP BCL2A1 SCRG1 FAM168A NTRK3 LUM TAGLN3 FTO KCNB1 SDC2 KIF1B FAM131B ETNPPL NDRG4 NRGN ZIC1 ZNF91 CASP1 CD52 FXYD7 MMP1 CLU APOLD1 TUBB2B INA TMED2 PNMA2 STK26 KIF3C PTPRZ1 PID1 RTN1 CTNND2 SQOR GFAP C14orf132 NSG2 TUBB4A PLPPR4 CRMP1 CSPG5 LGI1 GNG3 LY6H OMG KCNIP1 LY96 CSTA SLC6A1 CKB SH3GL2 DCLK1 CXXC4 MFAP2 MCUB CDKN3 H2BC12L NTSR2 CKS2 CXCL9 MMP12 XYLT1 CCND2 FAM169A KCNN3 FCGR2B GNAO1 RRM2 SLC25A24 REEP1 ASCL1 MS4A4A AQP4 APLP1 EPHB1 RARRES2 TREM1 BSN NMNAT2 TGFBI JAKMIP2 CIT SYN1 GCHFR LRP1B LRRTM2 CD55 TSPYL4 PIK3R1 BRINP3 SATB1 SCN2A CXCL8 TAC1 CX3CR1 PNMA8A RAB27A MAPT ANXA2 NAP1L2 ANOS1 SNAP91 GABBR1 CLEC2B OPCML TMEM255A UPP1 TIMP4 PAQR6 NCAN MCF2L TDO2 NTRK2 TAGLN2 SMAGP TRIL ATP6V0E2 CSGALNACT1 COL3A1 PCDH9 BCHE S100A2 CD3D STXBP1 S100A11 KCNN2 PEG3 TCEAL2 EPB41L1 CEP68 KCNQ2 SYBU PTGDS S100B ATP6V1G2 F13A1 ANXA3 KIF1A TNIK DOCK3 SYT1 S100A4 PCSK1N GABBR2 CLIP2 PCDH8 PRKCZ LSAMP HSPB8 AGAP1 CTSC MAPRE2 SYNGR2 CCNB1 TOX3 CDO1 STMN4 CNIH4 ARNT2 CRIP1 SERPINB1 KIF5C FLRT1 CLIC1 ERBB4 HECTD4 SOX9 CXCR4 APBA2 ATAT1 NOVA1 ZNF423 RALYL STEAP1 SYT11 TSPAN7 S100A8 DCX MLLT11 CPE CYP46A1 LOX TNFAIP8 GPRC5A NEFM PLP1 LRP4 EHD3 ADAMDEC1 FXYD6 TTYH1 LRRN3 PLP2 MMP7 NUDT11 MAPK10 GPM6B ALDH5A1 PLBD1 ACP5 CDH10 SLC1A3 SEMA5A SPARCL1 NNAT SLITRK3 SPEN CCL2 PLPPR1 GOLT1B DPP6 SYT17 AK5 KCND2 MLC1 SPAG9 SPON1 SIVA1 SCN3A ASS1 ABAT ALDH6A1 SV2A NBEA PDE8B LIMCH1 CKS1B KIAA0513 TENM4 NEFL ZBTB16 NTM ADGRB3 GPRC5B SNCAIP AGT ARC COBL NELL2 PCDH17 PERP NKX2-2 HIPK2 NAP1L3 TNFSF10 RGS1 KIF3A TMEM35A CLIP3 KRT18 SOX11 FAIM2 NNMT SCG3 APOD DKK1 SERPINA1 GPR17 SPOCK1 CTSS KDELR3 NPY GPM6A SOBP NCAM1 B3GAT1 ATP1A2 TANC2 GRIA3 SLC1A2 GNAZ SLC24A3 TPBG SYNGR3 FAM107A TERF2 MT3 JCHAIN ASTN1 MYH10 MED28 PAK3 COLGALT2 CD58 PALM PLAU BBOX1 PTPRD EDNRB THSD7A DDAH1 IFI30 NRXN1 BAALC SDC3 SFN C1orf21 GABRB1 POSTN NOL4 SDC1 NFASC ID4 SALL2 MAGI2 LGALS3 AGR2 SPAG4 SCN3B CRYAB ALDOC CYBA GPNMB DLL3 PLEKHB1 PLAUR PI3 FHL1 DPYSL2 FABP5 SLC17A7 IMPA2 RARRES1 PDLIM1 BEX1 DNM3 S100P ELMO1 MYO10 ASPN NACC2 DENND2D RAB32 COL6A3 EEF1A2 THBS1 KIF21B AMPH NRXN2 LYZ CD48 RUNDC3A PMP2 RAPGEF4 GRIA2 CCL20 CTNNA2 DIRAS2 ADGRG1 KBTBD11 BMERB1 OLFM1 SLPI WSCD1 BRINP2 NCALD S100A9 SLC4A4 SNTG1 STMN2

Column: mmc2.xlsx-Table_S4-Table_S4_Differentially_regulated_genes_in_FTO_high_vs_low_group_in_CGGA_GBM_dataset
Caption: Tables S1–S11
Genes (160): LOX NEU4 CXCL8 CCL7 GABRA1 KLRC3 NRXN1 OLIG2 KCNJ16 FREM3 CD163 ATP1A2 SYNDIG1 PPBP GSTT1 KCNIP3 SLC1A2 SLC60A1 SLC16A10 HLF SLCO1A2 CXCL3 SNAP25 LUZP2 LGI1 DPP10 CADM2 MYOT GABRA4 ALDOC KCTD4 LOXL1 CHRDL2 LAMB1 AQP4 COL1A1 DSCAML1 FBXO2 MMP1 SMOC1 GDAP1L1 CRTAC1 NKAIN4 SAA2 ETNPPL MMP7 S100A8 SAA1 ADAM8 SLC13A5 CX3CR1 CCK SYP CHRNA3 SLITRK3 VXN COL3A1 KCNB1 KCNA1 OLIG1 CXCL6 FBXL16 ART3 TSPAN7 HPCAL4 HSPA6 RPH3A NNMT PSD2 DEFA3 MARCO NTSR2 GAD2 AQP1 VEGFA PLEKHB1 SPON1 TFPI2 CAMKV AQP9 PEBP4 IGFBP2 MAPT CFAP126 CXCL1 S100A9 NXPH1 PACSIN1 LRRC3B CCL8 BBOX1 SLC12A5 TRIL CCL18 DLL3 DPP6 G0S2 COL6A2 OMG CAMK2A NSG2 KCNN3 PTX3 PLEK2 EHD3 KLRC2 NAP1L3 CKMT1A SHD S100A1 TIMP1 DMRTC1 TREM1 CDH10 COL1A2 LMO3 CNTN1 RASL10A BCAS1 APOD PHYHIPL FAM167A SRPX2 NDRG2 CCL20 HMOX1 SH3GL2 KCND2 PHYHIP ACSL6 PHACTR3 SCG3 IBSP BSN GPM6A LIX1 SPOCD1 ERMN IL17D ARHGEF35 SERPINH1 TBR1 ACP5 HES6 SLC14A1 GABBR2 COL5A1 FA2H MMP14 CA9 MYBPC1 LUM FAM107A ATP13A5 CMTM5 PLAUR JAKMIP1 CDH20 ANPEP PTPRT

Column: mmc2.xlsx-Table_S7-Table_S7_Information_of_transcription_factors
Caption: Tables S1–S11
Genes (14): TAF1 GABPA YY1 BRD4 GATA3 ZBTB33 POLR2A TCF12 ZFX CTCF EP300 SPI1 TF MED1

Column: mmc2.xlsx-Table_S9-Table_S9_Differentially_regulated_genes_in_SPI1_high_vs_low_group_in_TCGA_GBM_dataset
Caption: Tables S1–S11
Genes (307): CD74 MGP LOX FGR TLR5 SLC31A2 GPR65 TLR2 THBD APLNR MS4A4A CFI EFEMP1 C1QB CHI3L1 TFEC TREM2 LCP2 PBK NPC2 RBM47 EPHX1 PTGS1 HCK LST1 PTPN6 VSIG4 MXRA5 SOD2 TMEM176A CCL4 ARPC1B RCAN2 NNMT RNASET2 ADGRE2 MS4A6A IBSP GPNMB LGALS9 CYBA OLFML3 CXCR4 MAOB NIBAN1 CTSS EPCIP VAMP8 MAN1C1 THEMIS2 CAPG FCGR2A DKK1 DAB2 NCF2 ABCA8 CTSH TIMP1 CFD RARRES1 MX2 FCGBP BLNK LUM MNDA AQP9 IL18 FCGRT SLPI SPP1 SASH3 ALOX5AP DEPP1 C5AR1 DCX TMEM140 CD302 IGFBP6 CEBPD TGFBI DSE COL1A2 HP CEBPA CD86 FGL2 OLR1 LY86 IL13RA2 TDO2 GIMAP6 MYLK A2M PLCG2 TREM1 LILRB4 SERPINB1 NPL LCP1 CD68 CH25H COL6A3 ZFP36 DIRAS3 TNFSF13 CRYAB CLEC5A HPGDS SYNPO TOP2A CD37 RGS1 DDR2 CD33 IL1B CD14 GMFG CCR1 LY75 RNASE6 S100A4 PLA2G5 FYB1 COL3A1 SERPINA1 ITGB2 RGS2 BHLHE41 OLFML2B FXYD5 STOM IL10RA LYZ CCL2 IFI30 TLR7 TRIM22 CD44 IL4R RARRES2 CD53 CHI3L2 PADI2 TAGLN MYL9 SLCO2B1 PLA2G2A C3 ADAP2 SH2B3 GPX3 SRGN CX3CR1 PTPRC GYPC SLAMF8 GLIPR1 COPZ2 TLN1 ADA2 CSF1R IER3 PAMR1 CLEC2B CYTIP RHOG BCL2A1 CSTA LHFPL2 APOC2 MAFB SLC15A3 TM6SF1 PYCARD P2RY13 ARHGAP15 NCF4 FCGR3B PLAAT4 CD93 LTBP2 C1QA CSF2RB PLAU FOLR2 FUCA1 GIMAP4 ABCA1 SELL MOXD1 PTX3 RCAN1 BIN2 GFPT2 CTSD KCTD12 SLA STAB1 SERPINE1 S100A8 CLEC7A CORO1A FCGR2C EVI2A S100A11 C3AR1 TPP1 MRC1 PLEK MYO1F CYP1B1 ICAM1 ADORA3 LY96 APOD DPYD SLN CCR5 PLTP SERPINA3 CXCL10 S100A9 F13A1 STEAP3 NCKAP1L C1RL CXCL14 SH3TC1 LMO2 SERPINF1 SYNGR2 TBXAS1 LPXN ANXA1 PTGDS PLAUR FBLN5 LYVE1 SNX10 C1R LYN TOX3 ENPP2 CASP1 DOCK2 LILRB1 CDK1 PLEKHO2 LAIR1 SLC2A5 LEFTY2 IRF8 FPR1 PI3 PDPN LTF SPI1 CD24 CD69 EMP3 RNASE2 FCGR2B COLEC12 UCP2 SLC7A7 PROS1 TYROBP C1S EVI2B PLBD1 EPB41L3 GNG4 CD48 CYBB MVP GPR183 APOC1 SAMSN1 TLR1 TMEM176B TNFRSF1B HAMP IGSF6 SERPING1 LAPTM5 GBP2 ACSL1 HMOX1 ARHGDIB CPVL GAP43 ABCC3 MBP AOAH NAMPT FCER1G HCLS1 KCNMB1 AIF1 AQP1 TTK SQOR VCAM1 CD163 GBP1 C2 CTSC

Column: mmc2.xlsx-Table_S10-Table_S10_Differentially_regulated_genes_in_SPI1_high_vs_low_group_in_CGGA_GBM_dataset
Caption: Tables S1–S11
Genes (637): TNC C1QC SLN PLPPR3 CST6 CXXC4 CXCR4 CD44 CD163 JAKMIP1 CADM2 CAV1 IL2RA PLEK2 EFEMP1 SST PDE2A HLA-DRA TRPM8 SH3GL2 CLDN23 DDN CYBB CXCL10 VIM SPOCD1 C1S STYK1 CCL5 GBP1 MMP1 CALHM6 TREM1 LOX ARHGDIG GRIN3A DOK6 SMOC1 TSPOAP1 PSD2 IL21R VAV1 SLC17A6 S100A6 FRMPD4 FGFBP2 ITGA1 KHDRBS2 NECAB2 CAMKV CFAP144 TYROBP TIMP1 MAL2 SERPINA3 RPRML EPCAM CRTAC1 NELL2 CKMT1A EMILIN2 NAMPT PTGS1 NCKAP1L CD14 FLNC TEAD4 SYP HLA-DOA P2RY8 LILRB3 CD93 COL4A2 CD300A TNFAIP6 HLA-DRB1 GZMA CALB1 PDPN CAPG CD28 SOD2 MYBPH RBM11 CYTH4 CSMD3 CD69 COPZ2 MYO1G CASP4 SRPX2 IL1B H1-5 GNG3 TNFSF14 TGFBI IGFBP5 GPR84 MMP14 CDH8 HCST LY6H CBLN2 NPY1R PTX3 FAM20A COL8A1 TLR8 CLEC5A WSCD2 ELFN2 PACSIN1 KCNB2 BEX1 ANPEP S100A8 CD248 RNASE3 MYOF LOXL2 SERPINA1 LTF GAPT PLBD1 LTBR NRGN RDH10 MPPED1 SLC11A1 CD68 CMTM7 COL3A1 CHI3L2 MMP11 LRFN5 ALOX5 C1QTNF4 KCNE4 NFKBIZ SYT13 MXRA8 RTN1 ERC2 AIF1 HLA-DRB4 KCNB1 DOK3 SLC60A1 IL18 SNCB GZMK C3 SPON2 CFD ST8SIA3 RAPGEF4 CASP5 TASL SLC7A7 APOBEC3G SERPING1 KCNJ6 CD3G ITGA3 NCF4 HLA-DPA1 RUNDC3A ADGRE2 IQGAP2 IGFBP2 GBP5 UNC79 VSTM2A CD37 PHYHIP SLC25A27 PLAU GABRG2 LST1 TMEM176B RGS7BP IER3 CRYM CAMK2A CARTPT ABCC3 CD33 LAMB1 ARPP21 TRIM38 CDH18 CD84 C1R CCK PHACTR3 HLA-DQB2 CD52 S100A10 APOBEC3H GABRB3 EPSTI1 CLEC12A RIPK3 RASL10A HOXA7 TCIRG1 RGS1 TMT1B RBFOX1 KCNS1 HPCAL4 CRLF1 FRMPD2 GABRG1 DACH2 SIGLEC1 TNFAIP2 DLL3 TMEM130 COL1A2 KCNC2 TRAF3IP3 HOXA4 VSIG4 DENND2D UCP2 CAMP HTR2A PCDH8 PLA2G2A CELF3 PLEK SERPINI1 HAMP MMP19 NGEF ANKRD22 DCX PLEKHA4 CELF4 PCSK2 ACSL6 CLEC2B RIMS2 MCUB DPP10 SRCIN1 CASP1 HLA-DQA2 PODNL1 NNMT NCF1 ALOX5AP LGALS3 CHN1 MAP3K7CL CTSC PDLIM4 MS4A14 LINGO2 PARVG NEXMIF BATF CABP1 SPHK1 CCL18 SVOP DUSP26 ADGRB3 DNM3 VEGFA OLFM1 TNFRSF1A CD70 MMP7 RASAL3 NCF2 MYH7B NPC2 HSPA6 SULF1 RIPPLY2 TYMP CFI SAA1 JPH3 TMEM176A GPR183 DLGAP1 NALF1 SNAP25 JAML KCNE3 CD2 KCNJ4 ADM P2RY6 SIGLEC7 EN1 SLC47A2 GPR26 ISG20 SSTR2 PYGL ESM1 CD53 CD48 SRGN AREG OSM HK3 GAD2 RNASE2 ACTG2 PTAFR LCP1 ABLIM2 RGS7 TIPE2 FPR1 CA10 RELB FGF9 VNN2 PCDH20 INA FCGR2B HLF DSCAML1 ELAVL4 NEFL PWWP3B RAB32 GBP3 NPTX1 MS4A4A S100A11 SQOR CD300C LRFN2 ITGAX ITGBL1 FBXL16 VAMP8 NSG2 ADGRE1 ANXA1 MS4A6A APOBEC3C APOC1 THBD HLA-DPB1 TCERG1L PLAC8 ARPC1B CCR2 LAIR1 GALNTL5 SCG3 SPINT1 SCIN SLC15A3 RUNX1 LOXL1 C1QA FXYD5 SLC12A5 G0S2 EMP3 PTGER4 TNFRSF12A LAPTM5 FAM81A PRG4 PLAT HTRA3 BTK IFITM2 CD3D FRRS1L CFB NAP1L2 GDF15 EMILIN1 ATP8A2 THBS1 SLC16A3 CXCL9 CP POSTN RYR2 CHI3L1 SLC1A6 COL1A1 EMP1 OLFM3 C2 RUNX3 SFRP4 IFI30 TFEC GABRA1 BSN SLAMF8 PRMT8 KCTD4 TAFA1 FCGR2A NWD2 SOHLH1 TREM2 WWTR1 COL8A2 COL5A1 KLRC2 SUSD5 CCKBR ADAP2 LYZ SLITRK4 ZMAT4 CTHRC1 FBP1 FMOD CA3 MMD2 BST2 TAGLN2 ACP5 C1orf162 ARHGAP15 TLR2 NRSN1 CXCL8 SRRM4 CTSZ GDAP1L1 PDLIM1 CRH CALY ITGB2 SULT4A1 CYTIP HAVCR2 NPL SLC8A2 OMG PCDH11Y FCGR3B COXFA4L3 KRT222 DIRAS3 FYB1 CBLN1 MMP9 SOCS3 ANO3 TNNI2 CLEC18B TNNT1 AQP9 CCL20 VDR BCL3 VENTX GLT1D1 ICAM1 CLEC2L SERPINH1 BDKRB2 PAK3 ITPKA GABRA4 RPH3A ANXA2 NELL1 ABCA13 LRTM2 HCN1 CNTFR RTN4R SAMSN1 GABRB1 MARCO MS4A7 C2orf80 LRRC25 CCR7 ST6GAL2 IL4I1 DLL1 APCDD1L LSP1 C1RL PYCARD GRIA2 CARD16 CACNG2 HLA-DRB3 APOBEC3F FCGR3A STMN2 C11orf87 HLA-DMB SH2D4A PRSS23 MSN CD74 GRM1 SYNPR NCAN CCR5 CHGB LILRB1 CTSS COL6A2 NRXN1 CCL7 KCNH8 TDO2 IBSP TBC1D10C PTPN7 DYNC1I1 KCNIP3 HLA-DRB5 UBE2QL1 PNCK HMOX1 TAFA2 SLC4A10 UNC13A SPP1 S100A4 TNFAIP8 SLC30A3 HLA-DQB1 FSTL5 SERPINA5 GABBR2 CHRNA9 MYT1 GPNMB CATSPER1 NEGR1 SHD MYT1L SV2B KYNU MILR1 FCGBP MAST1 FA2H PAK5 SP140L FEZF2 GBP2 XKR4 SNAP91 GPX8 HECW1 APOBR PGAP4 KCNV1 LILRB2 UBD COL5A2 ABCC8 CCL8 SLIT1 SLITRK1 CLIC1 NEUROD6 IFITM3 HLA-DMA HCLS1 GABRD SYT4 VSNL1 HOXB2 TBR1 GPR65 C5AR1 NIBAN1 SPI1 CREG2 STEAP3 KCNJ3 SAA2 P3H2 FPR3 CPVL SPHKAP FGF12 RAB3C NBEA ARHGDIB CCL2 SLITRK5 PLAUR LCP2 C1QB PTPRC TNFSF13B MCF2 CPNE5 ETNPPL SYT1 UTS2 GALNT5 RAB42 ARSJ TAGLN3 MGAT4C CYP1B1 SYN2 ATP2B3 CACNA2D4 SCN2A CSTA PTPRT HES5 SHANK2 LUM AP3B2 MGP F13A1 SLC32A1 LY96 FN1 UNC13C CLCF1 MSR1 COL4A1 CUX2 S100A9 FERMT3
